Source: Rummagene, which extracts columns of genes from supplementary tables. Genes are given as human symbols even where the study used another organism, and not in the table's order.

Genes (13): HCN2, SLC8A1, CACNA1H, CACNA1C, KCNJ11, KCNQ1, HCN4, CACNA1S, KCNH2, SCN5A, HCN1, KCND3, KCNJ2
Column: v1.xml-Table_3-Gene

Paper: PMC3910283
